Paper: PMC6962400
Gene lists read by software from the paper's tables and supplementary files (Rummagene). Names were converted to human gene symbols, whatever the organism studied; row order is not kept.

Column: 41598_2019_Article_57212.nxml--Surface_marker
Caption: Mouse circulating monocytes are commonly identified on the basis of Ly6C, Ly6G, CCR2 and CX3CR**1**  Amino acid identity of myeloid marker homologs in humans, mice and batsH. sapiensCD11bCD14CD16(A)CD206CD172αLy6CLy6GF4/80CCR2CX3CR1Siglec-FCADM1CD26CD11cSiglec-HCD304CD163CD169CD115HLA-DR B1CD68MARCOMPO
Genes (13): CD163 CX3CR1 MARCO SIGLEC1 CSF1R DPP4 CD14 CADM1 MPO CD68 NRP1 MRC1 CCR2
